Paper: PMC13662068
Source: Rummagene, which extracts columns of genes from supplementary tables. Genes are given as human symbols even where the study used another organism, and not in the table's order.

Column: DataSheet5.xlsx-intersect_gene-bone_ECM_DEG_12
Genes (12): ADIPOQ, CD34, CFH, COL4A4, COL4A5, FBLN1, FRAS1, FREM2, LAMC3, MATN4, MMP3, TTN

Column: DataSheet5.xlsx-intersect_gene-bone_ECM_DEP_17
Genes (17): ADAMTS2, CAT, CDH1, CREB1, CRTAP, CRYAB, ERBB2, FAP, FGA, FGB, LAMB1, MMP14, PLOD1, PXDN, SERPINH1, SMAD4, TNC

Column: DataSheet5.xlsx-intersect_gene-bone_ECM_314
Genes (294): ACAN, ACE, ACTA2, ADAM10, ADAM12, ADAM17, ADAMTS1, ADAMTS10, ADAMTS3, ADAMTS4, ADAMTS5, ADAMTSL1, AFG3L2, AGER, AGRN, AGT, AKT1, ALB, ALPL, AMBN, ANGPT1, ANOS1, ANTXR2, ANXA1, ANXA2, APOA1, APOE, APP, ASPN, BCL2, BGLAP, BGN, BMP1, BMP2, BMP4, BMP6, BMP7, BRAF, BSG, C3, CASP3, CASR, CAV1, CCL2, CCL5, CCN1, CCN2, CCND1, CD36, CD44, CDH2, CFTR, CILP, CLPP, CLU, COL10A1, COL11A1, COL11A2, COL12A1, COL13A1, COL18A1, COL1A1, COL1A2, COL27A1, COL2A1, COL3A1, COL4A1, COL4A2, COL4A3, COL5A1, COL5A2, COL6A1, COL6A2, COL6A3, COL7A1, COL9A1, COL9A2, COL9A3, COMP, CRP, CST3, CTNNB1, CTSB, CTSD, CTSK, CTSL, CTSS, CXCL12, CXCL8, CXCR4, DAG1, DCN, DDR2, DES, DMD, DMP1, DPP4, DSPP, ECM1, EDN1, EFEMP1, EFEMP2, EGF, EGFR, ELANE, ELN, ESR1, F3, FAM20C, FASLG, FBLN5, FBN1, FBN2, FGF1, FGF2, FGFR1, FGFR2, FKRP, FKTN, FLNA, FMOD, FN1, FOS, FREM1, FURIN, HAPLN1, HAS2, HBEGF, HGF, HIF1A, HMGB1, HRAS, HSPG2, HTRA1, IBSP, ICAM1, IFNG, IGF1, IGF1R, IL10, IL17A, IL1A, IL1B, IL6, ILK, INS, ITGA1, ITGA2, ITGA2B, ITGA3, ITGA4, ITGA5, ITGA6, ITGA7, ITGAM, ITGAV, ITGB1, ITGB2, ITGB3, ITGB6, JUN, JUP, KDR, KLK4, KNG1, KRAS, LAMA1, LAMA2, LAMA5, LAMB2, LAMB3, LAMC2, LCN2, LDLR, LGALS3, LMNA, LOX, LRP1, LTBP1, LTBP2, LTBP3, LTBP4, MAP2K1, MAPK1, MAPK10, MAPK14, MAPK3, MAPK7, MAPK8, MATN1, MATN3, MATR3, MEPE, MET, MFAP5, MGP, MMP1, MMP10, MMP12, MMP13, MMP16, MMP2, MMP7, MMP8, MMP9, MPO, MUC1, MYC, NCAM1, NFKB1, NGF, NOS2, NOS3, NOTCH1, P3H1, PDPN, PEX5, PIK3CG, PKD1, PLAT, PLAU, PLAUR, PLG, POMGNT2, POSTN, PPARG, PRKCA, PRKG1, PSEN1, PTEN, PTGS2, PTK2, PTPN11, PXN, RAF1, RELN, RHOA, RUNX2, S100A8, S100A9, SATB1, SDC1, SELE, SERPINA1, SERPINE1, SHC1, SMAD2, SMAD3, SMARCA2, SMARCA4, SMARCA5, SMARCAL1, SMARCB1, SMARCC1, SMARCC2, SMARCD1, SMARCD2, SMARCE1, SOD1, SOX9, SPARC, SPG7, SPP1, SRC, STAT3, TEK, TGFA, TGFB1, TGFB2, TGFB3, TGFBR1, TGFBR2, TGM2, THBS2, TIMP1, TIMP2, TIMP3, TLR2, TLR4, TNF, TNFRSF11B, TNFRSF1A, TNXB, TP53, TTR, UCMA, USH2A, VCAM1, VCAN, VCL, VEGFA, VIM, VTN, VWF

Column: DataSheet5.xlsx-intersect_gene-bone_DEG_63
Genes (63): ACTC1, ADAMTSL2, ADGRG6, APOB, AR, ASPA, ASXL3, BCL6, BMP5, CCDC141, CDH3, CDKN2A, CHL1, CNTN4, DCX, DKK2, EPHA5, ERBB3, F10, FGF16, FGF22, FGFR3, FLRT3, FOXA2, FRZB, FZD4, GJA1, GNAO1, GPC3, GSN, GUCY2D, HBA2, IGFBP3, KCNB1, KCNT2, LMO2, MAFB, MASP1, MLXIPL, MYH11, MYO18B, MYOCD, NELL1, NLGN1, NRXN1, OCA2, PGR, PKHD1, PLP1, POU3F4, RBP4, RSPO1, RYR3, SCN2A, SCN4A, SH3PXD2B, SLCO5A1, SLPI, SOX10, SOX2, SOX3, TNFSF15, TWIST1

Column: DataSheet5.xlsx-intersect_gene-bone_DEP_58
Genes (58): ACP1, AKT3, ALDH18A1, ARCN1, BST1, C1R, C1S, CA1, CDC73, CKM, CNTN1, COPB2, EGLN1, EIF2AK2, EIF4G1, EMD, ENPP1, F5, FABP4, FGF7, FKBP10, FKBP14, FLNB, FLT1, FOXP1, GATAD2B, GDF10, GPC4, HBA1, HLA-DPB1, MARS1, MINPP1, MRAS, NFATC2, OGT, OMD, PC, PLOD2, PMPCA, POGZ, PQBP1, PROS1, PYCR1, QARS1, RAC1, RDX, SEC23A, SEMA3C, SEMA3E, SERPINF2, SFRP1, SUMF1, TIMM50, TUBB2A, UBAP2L, UBE3A, WDR26, XDH

Column: DataSheet5.xlsx-intersect_gene-ECM_DEP_5
Genes (5): CD248, LOXL2, MYOC, SOD3, SRRM2

Column: DataSheet5.xlsx-intersect_gene-DEG_DEP_6
Genes (6): ADH1B, ANGPTL7, C1QTNF7, ITIH3, NEGR1, SCUBE1
